Paper: PMC12525360
Source: Rummagene, which extracts columns of genes from supplementary tables. Genes are given as human symbols even where the study used another organism, and not in the table's order.

Column: ijms-26-09687.nxml-Table_1-Marker
Genes (18): SERPINE1, CDKN1A, VEGFA, IL6, TNF, GDF15, IL1A, SIRT1, H2AX, CXCL8, TP53, BCL2, CDKN2A, TGFB1, MMP8, MMP12, IL10, TNFRSF1B
